Source: Rummagene, which extracts columns of genes from supplementary tables. Genes are given as human symbols even where the study used another organism, and not in the table's order.

Genes (6): PTGS2 PTHLH UBC SCNN1G HPGD MMP8
Column: srep14416.nxml--Gene
Caption: gene were designed using Primer Express® software v2.0 (Applied Biosystems, USA) following manufacturer’s instructions (**Table 7**)  Primers used for the genes RT-qPCR validation designB2MGHPGDMMP8PTGS2PTHLHSCNN1GUBC

Paper: PMC5155628
